Paper: PMC9531803
Gene lists read by software from the paper's tables and supplementary files (Rummagene). Names were converted to human gene symbols, whatever the organism studied; row order is not kept.

Column: ppat.1010427.s008.xls-RNA_chromatgraphy_results-Homolog_in_Human
Caption: Among the 385 proteins detected in the eluates (**S1 Table**)  Details of all the proteins detected by RNA-affinity chromatography.Uniprot IDs, fold changes and p-values are systematically provided.(XLS)  Click here for additional data file
Genes (9): ADARB1 LEO1 MTG1 RPP14 RMP64 JADE3 EXD1 RAN RPS24
